Paper: PMC8483338 (part 1 of 5)
Gene lists read by software from the paper's tables and supplementary files (Rummagene). Names were converted to human gene symbols, whatever the organism studied; row order is not kept.

Column: ppat.1009919.s011.xlsx-2-List_of_primers
Caption: ASEs between Jurkat cells expressing Tax or Flag-HBZ. *** = p-value <0.001. See also **S4 Fig**  The lists of Tax and HBZ constructs, and primers used in this work.Data sheet 1: A list of Tax and HBZ cDNA clones. Data sheet 2: A list of primers used in RT-PCR experiments.(XLSX)  Click here for additional data file
Genes (14): B3GALNT2, CASP8, CDC25B, FAM193B, GATA3, GIT2, HIPK3, MKI67, PDGFC, RTKN2, STAT5A, SYT4, TRPT1, UBP1

Column: ppat.1009919.s008.xlsx-1-Unnamed_1
Caption: allowed identification of 53 and 116 Tax and HBZ cellular partners, respectively (Fig 1A, **S1 Data**)  Interactome and transcriptome data.Data sheet 1: Tax interactome data from this work and previous studies. Data sheet 2: HBZ interactome data from this work and previous studies. Data sheet 3: Results of the Y2H screen for Tax and mutant constructs. Data sheet 4: Results of the Y2H screen for HBZ and individual domain constructs. Data sheet 5: RNA-binding motifs identified using AME showing RBPs with enriched motifs in Skipped Exons genes from ATLL samples. Data sheet 6: Shared differential expressed genes between ATLL, JurkatiTax JurkatiHBZ; and HTLV-1 asymptomatic carriers.(XLSX)  Click here for additional data file
Genes (256): ACTA2, ACTB, ACTL6A, AEN, AMBP, ANXA10, ANXA6, ARL6IP4, ATF1, ATF2, ATF3, ATF4, ATF5, BAG4, BATF3, BCAR1, BCAS2, BCL6, BMAL1, BMAL2, BYSL, C20orf141, CALR, CARM1, CCDC24, CCDC33, CCDC92, CCND1, CCND2, CCND3, CCNT1, CD5L, CDC20, CDC23, CDC27, CDC42, CDK2, CDK4, CDK6, CDK9, CDKN2A, CDKN2B, CEBPB, CEP63, CHCHD3, CHEK1, CHEK2, CHUK, CIITA, COPB1, COPB2, CRADD, CREB1, CREBBP, CREM, CROCC, CRTC1, CRTC2, CRTC3, CRX, CTDSP2, CTNNBIP1, DDX6, DGCR6L, DLG1, DLG4, DMRT3, DNAJA3, E2F1, EGR1, EIF3E, EIF4EBP1, ELK1, ELK4, EP300, ERBIN, ETS1, ETV4, EWSR1, FANCG, FATE1, FHL1, FHL2, FHL3, FLYWCH1, GNB1, GNB2, GNB5, GPS2, GSN, GTF2A1, GTF2A2, HDAC1, HDAC5, HDAC6, HENMT1, HGS, HOXB1, HOXB9, HSD17B14, HSP90AB1, IKBKB, IKBKG, IL16, INA, INO80B, JUN, KAT2B, KDM4A, KDM6A, KIF9, KPNB1, KRT15, KRT4, KRT6A, KRT8, KRTAP26-1, LEF1, LENG1, LIN7A, LMO4, LMO7, LNX2, MAD1L1, MAD2L2, MAFK, MAGI1, MAGI3, MAGOHB, MAP3K1, MAP3K7, MBD2, MCM3, MDFI, MEF2A, MFAP1, MKRN3, MORN3, MRPS6, MSX2, MYEF2, MYLK, NCBP2, NCK2, NCOR2, NEDD9, NEFL, NFKB1, NFKB2, NFKBIA, NFKBID, NFYB, NIF3L1, NOS3, NRF1, NUDT18, NUP62, OGT, OTX1, PAK3, PAX6, PDLIM2, PIK3R1, PLAUR, PLSCR1, POLM, POP5, PPP1R18, PPP2CA, PRKAR2A, PROP1, PSMA1, PSMA4, PSMB4, RAC1, RAD51, RAG2, RAN, RANBP1, RANBP2, RASA2, RB1, REL, RELA, RFX4, RGP1, RHOA, RIBC2, RIOX2, RPL6, SCAMP1, SCAMP2, SCNM1, SCRIB, SMAD2, SMAD3, SMAD4, SMARCA4, SMARCC1, SMARCE1, SMYD3, SNAP23, SNRNP25, SNRPA, SNTB1, SP1, SPG21, SPI1, SRF, SRRM2, SRSF2, STING1, SULT1E1, SUV39H1, TAB2, TAF11, TARBP2, TAX1BP1, TAX1BP3, TBP, TBX3, TCF7, TFDP1, TGIF1, TMEM239, TOP1, TPD52L2, TRAF3, TRAF6, TRIM22, TRIP6, TTC23, TTC23L, TUBG1, U2AF2, UBE2N, USB1, UTP25, VAC14, VPS28, WDFY3, XBP1, XPO1, ZDHHC24, ZFP36, ZFPM2, ZMAT1, ZNF283, ZNF417, ZNF550, ZNF564, ZNF581, ZNF614, ZNF765, ZNF77, ZNF844

Column: ppat.1009919.s008.xlsx-2-Unnamed_1
Genes (158): A1CF, AEN, AHNAK, ATF1, ATF2, ATF3, ATF4, ATF7, BAG4, C2orf15, CCDC88C, CEBPA, CEBPG, CENPB, CERS4, CERS6, CHD2, CHI3L1, CREB1, CREBBP, CREBZF, CUL1, DAP3, DAZ3, DAZ4, DAZAP2, DDIT3, DDX49, DDX6, DPPA5, DUX1, DXO, E2F1, EIF3E, EIF4A3, EIF4EBP1, ENY2, EP300, ERCC2, FAM50A, FLYWCH1, FOXO3, FOXP3, FTH1, GATA3, GEMIN2, GOPC, GRPEL2, GTF2H5, H2AZ1, HDAC5, HMOX1, HNF1A, HOXD3, IGF2BP3, IKBKE, ILF3, IMP4, IRF1, IRF7, JUN, JUNB, JUND, KAT7, KCNIP3, KHDC3L, LEF1, LMO2, LSM14B, MAF, MAFB, MAFG, MAFK, MAS1, MKRN3, MLLT11, MLX, MRPL14, MRPL28, MRPL35, MRPL43, MRPS14, MRPS26, MRPS27, NCBP2, NFATC1, NFATC2, NFE2L1, NFKBID, NKAP, NKX2-2, NR1I3, OLA1, OTX1, OTX2, PAX3, PAX6, PCBP1, POLR2L, PPP1R15A, PROP1, PRPF40A, PRR3, PSMC5, PSMD12, RACK1, RB1, RELA, RNPS1, RPL26, RPL3, RPL31, RPL8, RPS15, S100A4, S100A9, SARS2, SCNM1, SETDB1, SLIRP, SMAD2, SMAD3, SMAD4, SMG6, SNRPA, TBX3, TCEA2, TCF23, TERB1, TFDP1, THAP7, THEMIS, TNFAIP3, TPT1, TSC22D1, TUBB, USB1, ZBTB7A, ZDHHC7, ZFPM2, ZIC4, ZNF181, ZNF260, ZNF394, ZNF417, ZNF430, ZNF483, ZNF497, ZNF536, ZNF564, ZNF566, ZNF607, ZNF614, ZNF695, ZNF718, ZNF808, ZSCAN1, ZSCAN22

Column: ppat.1009919.s008.xlsx-5-Unnamed_2
Genes (26): A1CF, CELF4, CELF5, CPEB2, CPEB4, HNRNPC, HNRNPCL1, IGF2BP2, KHDRBS1, KHDRBS2, KHDRBS3, PABPC1, PABPC3, PABPC4, PABPC5, PTBP1, QKI, RALY, RBM41, RBM46, SART3, TARDBP, TIA1, U2AF2, ZC3H14, ZCRB1

Column: ppat.1009919.s008.xlsx-6-Shared_DEGs_between_ATLL_Jurkat_iTax_Jurkat_iHBZ_and_in_HTLV-1_carriers
Genes (62): ACP3, ADAM33, ATF5, BRCA2, CARD6, CCR1, CD1D, CHGB, COTL1, CTSS, CYRIA, DAPK1, DNAJB1, DOCK5, ELAC1, EPHB2, F13A1, FBN1, GLCE, GPNMB, HAVCR2, HOXD8, IL31RA, JDP2, JUP, KL, KRT81, KRT86, LDLR, LGALS9, LRRC66, MARCHF1, MCEMP1, MERTK, NPTXR, NRP1, OPHN1, OSCAR, PABPC3, PARVB, PTCRA, PYM1, RAB3A, RGS18, RPL3, RPL7, RYR2, SLC35F3, STAT4, STC2, STYK1, THBS1, TLR6, TMIGD2, TRIB3, TRPM6, TSC22D3, VWF, ZBTB10, ZFP36L2, ZNF547, ZNF703

Column: ppat.1009919.s009.xlsx-1-Deseq_resulats_Jurkat_iTax
Caption: (FDR adjusted p< 0.01 and |log2 fold-change| ≥ 1, Fig 2C and 2D and **S2 Data**)  Transcriptome data.Data sheet 1: Transcriptome DESeq results of JurkatiTax samples analyses. Data sheet 2: Transcriptome DESeq results of JurkatiHBZ samples analyses. Data sheet 3: GSEA results of JurkatiTax samples analyses. Data sheet 4: GSEA results of JurkatiHBZ samples analyses. Data sheet 5: Shared DEGs between JurkatiTax and JurkatiHBZ. Data sheet 6: Shared DEGs between ATLL, JurkatiTax and JurkatiHBZ; but not found in HTLV-1 asymptomatic carriers. Data sheet 7: Shared DEGs regulated in opposite direction between JurkatiTax and JurkatiHBZ.(XLSX)  Click here for additional data file
Genes (1255): AAK1, ABCA3, ABCA4, ABCA5, ABCB1, ABCC1, ABCD2, ABCG4, ABCG5, ABLIM3, ABRAXAS1, ACACA, ACAT1, ACAT2, ACCS, ACHE, ACLY, ACOXL, ACP3, ACSF3, ACSS2, ACVR2A, ADA, ADAM23, ADAM28, ADAM33, ADAM8, ADAM9, ADAMTS15, ADAMTS17, ADAMTS4, ADAMTS7, ADGRG1, ADGRL3, AGPAT3, AGPAT4, AGR2, AIRE, AK1, AKAP12, AKR1C1, ALDOC, ALKBH5, ALPK2, AMDHD1, AMOTL2, ANGPT1, ANGPTL4, ANKDD1A, ANKFN1, ANKRD12, ANKRD18A, ANKRD33B, ANKRD34C, ANO9, ANTXR2, ANXA1, ANXA8L1, AP4S1, APBA1, APC, APLN, APOBEC3D, APOBEC3G, APOBEC3H, APOD, APOL1, APOL3, APOM, AQP1, AQP9, ARHGAP10, ARHGAP17, ARHGAP20, ARHGAP29, ARHGEF10, ARHGEF25, ARHGEF4, ARPC4, ARRB1, ARRDC3, ARRDC4, ASB2, ASCL4, ASIC3, ASTL, ASTN2, ATF5, ATG14, ATP1A4, ATP1B2, ATP2B2, ATP4A, ATP9A, ATXN7L2, AVEN, AVIL, BAHCC1, BAIAP2L2, BASP1, BCL2A1, BCL2L11, BCL3, BDKRB2, BEST1, BGN, BHLHE40, BIRC3, BMP10, BRCA2, BST2, BTBD9, C12orf60, C14orf132, C16orf86, C1QTNF6, C1RL, C1orf54, C20orf204, C2CD2, C3, C3orf70, C4orf17, C9, C9orf43, CA10, CABLES1, CACNA1A, CACNA1E, CACNA1G, CACNA2D4, CADM4, CAPN6, CARD6, CASQ1, CAVIN4, CBFA2T3, CBX7, CCDC148, CCDC184, CCDC28B, CCDC30, CCDC33, CCDC40, CCDC78, CCL5, CCNA1, CCND1, CCNG1, CCPG1, CCR1, CCR2, CCR5, CCR8, CD1A, CD1B, CD1D, CD1E, CD200, CD226, CD24, CD244, CD34, CD37, CD4, CD40, CD48, CD68, CD69, CD70, CD74, CD82, CD83, CD86, CDC20B, CDH1, CDH4, CDHR1, CDK18, CDKN1C, CDYL2, CEACAM1, CEACAM21, CEBPB, CEBPE, CEBPG, CENPH, CENPV, CEP128, CERS4, CETP, CFAP107, CFAP43, CFAP45, CFAP46, CFAP61, CFAP70, CFH, CFHR1, CFLAR, CFTR, CGAS, CGN, CHAC1, CHFR, CHGB, CHI3L2, CHIT1, CHPF, CHRNA2, CHRNA6, CHST15, CHST3, CIITA, CKM, CLCA1, CLCN1, CLDN1, CLDN16, CLDN3, CLEC4A, CLIP2, CLSTN2, CLU, CLYBL, CMKLR1, CMSS1, CNKSR1, CNN3, CNR1, CNTN4, COL1A1, COL22A1, COL25A1, COL2A1, COL4A2, COL6A1, COL6A3, COL9A2, COLEC12, CORO2B, COTL1, COXFA4L2, CPA2, CPEB1, CPNE4, CPNE7, CRAT, CREB3L2, CREB3L4, CRIPTO, CRPPA, CRYBG2, CRYBG3, CRYGS, CSF2, CSF2RB, CSGALNACT1, CSKMT, CST11, CTSC, CTSF, CTSG, CTSO, CTSS, CTSW, CTTN, CUEDC1, CX3CR1, CXCL10, CXXC4, CYFIP1, CYP26A1, CYP2R1, CYP3A5, CYP4B1, CYRIA, CYSLTR1, CYTL1, DAAM2, DAPK1, DAPK2, DAPP1, DBNDD1, DCAF4L1, DCLK2, DCLRE1A, DCT, DDHD1, DDIT3, DDN, DDO, DDR2, DDX4, DENND11, DENND4A, DEPP1, DHCR24, DHCR7, DHRS11, DHRS3, DKK3, DLGAP3, DLX1, DMD, DMRT1, DNAH11, DNAH7, DNAH8, DNAJB1, DNMT3L, DNTT, DOCK10, DOCK5, DPF3, DPP4, DPYSL3, DRC8, DSCAML1, DSP, DUSP1, DUSP10, DUSP2, DUSP22, DUSP4, DYSF, EBI3, ECRG4, EDA2R, EEF1E1, EFEMP1, EFEMP2, EGR1, EGR2, EID2B, EIF3E, EIF3F, ELAC1, ELFN2, ELMO1, ELMOD1, EMID1, EML1, ENC1, ENPEP, ENPP1, ENTPD2, ENTREP3, EPAS1, EPB41L4A, EPHA1, EPHB2, EPHX2, EPOP, EPS8, EPSTI1, ERBB3, ERGIC1, ERICH2, ERRFI1, ESPN, ESRP1, ETFBKMT, ETS2, ETV5, EVA1A, EVI2A, EXPH5, F13A1, F2RL2, FA2H, FABP6, FADS1, FADS2, FAH, FAHD2A, FAM110D, FAM117A, FAM120AOS, FAM131B, FAM133A, FAM151A, FAM171B, FAM178B, FAM194C, FAM229B, FARP1, FAS, FASN, FBN1, FBXO15, FCER1G, FCGBP, FCGR2A, FCRL3, FDFT1, FDPS, FDXR, FGFR1, FGG, FH, FKBP4, FLACC1, FLG, FLNB, FLOT2, FLRT1, FMNL3, FNDC3B, FOS, FOSL2, FOXH1, FOXP3, FPGT, FPR2, FRMD1, FSCN1, FST, FXR1, FYB1, FYN, GAA, GAB1, GABRA5, GABRB2, GADD45G, GAL3ST4, GALC, GALNT12, GALNT15, GALNT18, GARIN1A, GARNL3, GASK1B, GATA3, GBGT1, GBP4, GCNT4, GCSAM, GDF11, GDF15, GDI2, GEM, GFPT2, GFRA1, GGACT, GGT5, GHRHR, GHRL, GIMAP1, GIMAP8, GJB2, GLB1L2, GLB1L3, GLCE, GLIPR1, GM2A, GMPPA, GNAO1, GNB3, GOLGA7B, GOLGA8M, GP1BA, GPC2, GPNMB, GPR132, GPR153, GPR158, GPR17, GPR183, GPR32, GPR65, GPR68, GPR84, GPR85, GPRASP1, GPRIN3, GRAMD1A, GRAMD2A, GRIK5, GRIN1, GRM4, GUCY1A2, GUCY1B1, GZMA, GZMB, GZMH, GZMK, HACD1, HAGHL, HAVCR2, HDDC3, HEATR9, HEG1, HEY1, HGD, HLA-B, HLA-C, HLA-DPA1, HLA-DPB1, HLA-DQA1, HLA-DQA2, HLA-DQB1, HLA-DRA, HLA-DRB1, HLA-DRB5, HLA-F, HMCN1, HMGA1, HMGCR, HMGCS1, HMSD, HOMEZ, HOXB5, HOXB6, HOXD3, HOXD4, HOXD8, HPGD, HPSE, HR, HS6ST2, HS6ST3, HSD11B1L, HSD11B2, HSD17B14, HSD17B7, HSD17B8, HSH2D, HSP90AA1, HSP90AB1, HSPA1A, HSPA1B, HSPA6, HSPA8, HSPG2, HSPH1, HTR1D, HYAL4, HYDIN, ICAM1, ICAM4, ICAM5, ICOSLG, ID2, ID3, IDH2, IER2, IER5, IFI44, IFIH1, IGFN1, IGLL1, IGLON5, IGSF10, IGSF11, IKZF3, IKZF4, IL10RA, IL13, IL15, IL15RA, IL17RA, IL17RE, IL17REL, IL18R1, IL18RAP, IL1B, IL20RB, IL21R, IL23A, IL23R, IL2RB, IL31RA, IL32, IL4I1, IL6R, IMPDH2, INA, INHBB, INKA1, INSC, INSIG1, IPCEF1, IRAK2, IRF4, IRF8, ISYNA1, ITGA10, ITGA6, ITGB1BP2, ITGB4, ITGB6, ITIH1, IYD, JAG1, JCAD, JDP2, JPH4, JUNB, JUP, KALRN, KANK3, KCNH2, KCNH4, KCNIP3, KCNK17, KCNMA1, KCNN1, KCNN4, KCNQ2, KCNQ3, KCNRG, KCNS3, KCTD11, KEL, KIAA0040, KIAA1671, KIAA1958, KIF25, KIF5A, KIR3DL2, KL, KLF15, KLF3, KLHDC7B, KLHDC9, KLHL13, KLHL14, KLHL29, KLHL5, KRABD2, KREMEN2, KRT18, KRT5, KRT7, KRT73, KRT8, KRT81, KRT86, KYAT1, L1CAM, LAD1, LAIR1, LAMA5, LAMC1, LAMC2, LAMP3, LAPTM5, LARGE1, LCAT, LCLAT1, LDLR, LGALS12, LGALS13, LGALS14, LGALS4, LGALS9, LHPP, LHX4, LIMD2, LIX1, LMO2, LONP1, LOXHD1, LOXL4, LPAR2, LPAR4, LRATD2, LRIT3, LRP2BP, LRP8, LRRC18, LRRC20, LRRC49, LRRC63, LRRC66, LRRC7, LRTM1, LSAMP, LSP1, LSS, LTA, LTA4H, LTB, LTBP2, LY6G5C, LYZL4, MACROD1, MAGEA12, MAL, MAML2, MAN2B1, MANBA, MAP1LC3B, MAP3K11, MAP7D2, MARCHF1, MARCHF4, MAT2A, MATN1, MATN2, MATN4, MB21D2, MCEMP1, MCF2L, MCTP1, MCTP2, ME2, MECOM, MEF2C, MERTK, METRNL, METTL16, MFAP4, MGLL, MGMT, MICAL2, MICALL2, MMAB, MMD, MMP2, MMP8, MOB3B, MOCS1, MRC2, MRO, MRPL20, MRPL41, MS4A1, MS4A2, MS4A7, MSMO1, MTHFD1, MTMR4, MTMR8, MTSS1, MVD, MVK, MYC, MYEOV, MYH15, MYLIP, MYLK, MYO10, MYO3B, MYO5C, MYO7B, MYRFL, MYT1L, N4BP2L1, NAF1, NCAM1, NCF2, NEB, NEBL, NEFL, NEK10, NEK5, NELL1, NEXMIF, NFE2, NFE2L3, NFKB2, NFKBIA, NFKBIE, NGF, NIBAN1, NIPSNAP1, NIT2, NKX3-2, NLGN2, NLRP3, NLRP4, NME4, NMT2, NOD2, NOG, NOXO1, NPC2, NPFF, NPHS1, NPM3, NPTX2, NPTXR, NR1D1, NR4A1, NR4A3, NRCAM, NRGN, NRP1, NRP2, NRXN3, NT5M, NTN1, NTRK3, NUDT8, NXPH3, NXPH4, ODAD1, OLFM2, OLFM3, OPHN1, OSBPL10, OSBPL5, OSCAR, OTOA, OTX2, P2RX5, P4HA2, PABPC3, PAPSS1, PAQR6, PAQR7, PARD3B, PARD6A, PARVB, PASD1, PASK, PCDH10, PCDH19, PCOLCE2, PCYT1B, PDCD5, PDE11A, PDE3A, PDE4A, PDE4B, PDE4D, PDE6H, PDE8B, PDE9A, PDGFRA, PDGFRB, PDIA2, PDLIM4, PDZD2, PEAR1, PECAM1, PELI1, PFKM, PGLYRP3, PGLYRP4, PHF7, PHTF1, PI16, PIK3IP1, PIPOX, PITPNM3, PKHD1, PLA2G3, PLA2G4C, PLCB1, PLCH1, PLCH2, PLD2, PLEK, PLEKHF1, PLEKHG3, PLLP, PLPP4, PLXNA4, PMP22, PNMA5, PNPLA1, PNPLA3, PNRC1, POTEG, POTEH, POTEM, POU1F1, POU2F2, PPA1, PPP1R14C, PPP1R15A, PPP1R16A, PPP1R1A, PPP2R2B, PPP4R4, PRAG1, PREX2, PRG2, PRICKLE1, PRICKLE4, PRKAA2, PRL, PRMT3, PRPF3, PRPH, PRR5L, PRRT2, PTCRA, PTGDR, PTGDR2, PTGER2, PTGER4, PTGES, PTGIR, PTK2B, PTPN13, PTPRD, PUSL1, PWWP3B, PYGO1, PYM1, RAB17, RAB20, RAB26, RAB27B, RAB31, RAB38, RAB3A, RAB6D, RABGAP1L, RAD9B, RAET1E, RAG1, RAPGEF3, RAPH1, RASSF4, RBFOX3, RBM20, RBM44, RBMX, RCBTB2, RCL1, RELB, RELN, RETN, RETREG1, RFLNB, RFTN1, RGL4, RGPD3, RGS1, RGS18, RHEX, RHOF, RHOU, RHOXF1, RIMS2, RIMS4, RNASE6, RND1, RND3, RNF182, RNF19B, RNF32, ROR2, RPA4, RPL12, RPL22L1, RPL3, RPL7, RPL7A, RPS6KC1, RPUSD1, RTL3, RTN1, RTN4RL2, RUNX3, RYR2, RYR3, S100P, S1PR2, SAMD10, SAMD14, SAMD4A, SCD, SCG2, SCN11A, SCN2A, SCN3B, SCN7A, SCN9A, SCNN1A, SDC2, SDR9C7, SEC14L5, SELE, SEMA3F, SEMA4A, SEMA4C, SERPINA1, SERTAD1, SESN2, SETBP1, SETD2, SGCA, SGK1, SGPP2, SH2D3C, SH2D5, SH3BGR, SH3RF1, SHANK1, SHC4, SHOX2, SHROOM3, SIGLEC14, SIRPA, SIRPG, SIT1, SKIDA1, SLAIN1, SLAMF1, SLC12A4, SLC12A8, SLC16A14, SLC16A2, SLC16A9, SLC18A2, SLC22A4, SLC25A1, SLC26A9, SLC29A1, SLC29A2, SLC29A4, SLC2A4, SLC32A1, SLC35E4, SLC35F1, SLC35F3, SLC39A11, SLC4A3, SLC4A8, SLC67A1, SLC6A12, SLC6A13, SLC6A5, SLC6A6, SLCO2A1, SLIT1, SLIT2, SLIT3, SLPI, SMAD9, SMPD3, SMPX, SMS, SNCAIP, SNED1, SNTB1, SNX11, SNX20, SOCS1, SORD, SOX4, SPAG4, SPATC1L, SPIB, SPIC, SPNS2, SPOCK2, SPON1, SPON2, SPRY4, SPTB, SQLE, SREBF1, SREBF2, SRGAP1, SRGN, SSTR2, SSTR3, STAB2, STAC2, STAC3, STAM, STARD4, STAT4, STAT5A, STATH, STC2, STK32B, STYK1, SUSD4, SV2B, SVEP1, SYNE3, SYNGR3, SYNPO, SYPL2, SYT13, SYT16, SYT4, SYT7, SYTL3, TAF4B, TAF7L, TAPBP, TARBP1, TASL, TBC1D26, TBX18, TCEA3, TCF7, TCTA, TCTN1, TEAD2, TEC, TEF, TEKT5, TENM2, TENT5D, TERT, TEX14, TEX15, TEX19, TFCP2L1, TFPI, THBS1, THBS3, THSD1, TIE1, TIMP2, TJP3, TKT, TLCD4, TLE6, TLL1, TLN2, TLR5, TLR6, TLR7, TM6SF1, TM7SF2, TMCO4, TMEM120A, TMEM121B, TMEM145, TMEM158, TMEM179B, TMEM253, TMEM273, TMEM64, TMEM71, TMEM72, TMEM79, TMEM81, TMEM8B, TMEM97, TMIGD2, TMPRSS13, TMTC2, TMX4, TNFAIP2, TNFAIP3, TNFAIP6, TNFRSF10A, TNFRSF10D, TNFRSF14, TNFRSF18, TNFRSF4, TNFRSF8, TNFRSF9, TNFSF10, TNFSF4, TNNI1, TP53INP1, TP63, TPBG, TPRN, TPSB2, TPSD1, TRABD2A, TRAF1, TRAF3IP2, TRAP1, TREML2, TRIB1, TRIB3, TRIM29, TRIM55, TRIM58, TRIP10, TRMO, TRPC3, TRPC5OS, TRPM6, TSC22D1, TSC22D3, TSHR, TSPAN18, TSPAN2, TSPAN32, TSPAN7, TSPOAP1, TTC7A, TTLL7, TUB, TUBA4A, TUNAR, TVP23A, TXK, UBA7, UNC13C, UNC5B, UPB1, UQCC4, USP40, UVRAG, VANGL1, VASH2, VCAM1, VCL, VGLL3, VIM, VNN2, VPREB1, VSIG4, VSX2, VWA3A, VWA5B1, VWCE, VWF, WDR72, WDR91, WHRN, WIPI1, WNK2, WNK3, WNT10A, WNT7B, WSCD1, XCL1, XCL2, XIRP1, XRRA1, YAP1, YPEL1, ZBTB10, ZBTB25, ZBTB26, ZBTB32, ZBTB38, ZBTB46, ZBTB7B, ZBTB7C, ZC3H12A, ZC3H6, ZDHHC22, ZFHX2, ZFHX3, ZFP36L2, ZMIZ2, ZNF469, ZNF547, ZNF585B, ZNF703, ZNF704, ZNF821, ZNF831, ZNF844, ZNHIT2

Column: ppat.1009919.s009.xlsx-2-Deseq_resulats_Jurkat_iHBZ
Genes (812): ABCA4, ABCB1, ABCB7, ABCG1, ABCG2, ABRAXAS1, ACAT2, ACP3, ACSL6, ACSS2, ACTG2, ACVR2B, ADA, ADAM21, ADAM23, ADAM33, ADAMTS15, ADAMTS18, ADGRG1, ADGRL3, ADM2, ADRB1, AIP, AK4, AKAP3, ALDH1A2, ALX4, AMOTL2, ANGPT1, ANKDD1B, ANKFN1, ANKRD12, ANKRD18A, ANKRD22, ANKRD24, ANKRD34C, ANO6, ANP32B, ANXA1, APBA1, APOLD1, ARHGAP15, ARHGAP20, ARHGAP31, ARHGEF10, ARRDC4, ARV1, ASGR1, ASS1, ATF5, ATOH8, ATP5MC2, ATP6V1G2, ATPSCKMT, AVIL, BAAT, BCDIN3D, BCL2L15, BEST1, BET1L, BMP8A, BOP1, BRCA1, BRCA2, BRD3OS, BRSK1, BTBD2, BTBD9, BTG3, BUB1B, C12orf60, C1orf216, C1orf74, C20orf204, C2orf81, C4BPB, C6orf136, C6orf52, C9, CA13, CABCOCO1, CAMK4, CAPN3, CAPS, CARD6, CBLN3, CBY1, CCDC112, CCDC149, CCDC78, CCDC92, CCNG1, CCPG1, CCR1, CCR5, CCT4, CCT6B, CD1D, CD226, CD37, CD48, CDHR1, CDKN1A, CDKN1C, CDT1, CEACAM21, CEBPB, CEBPE, CEBPG, CEBPZOS, CEL, CENPH, CENPV, CEP128, CEP19, CEP83, CFAP119, CFAP251, CFAP44, CFH, CHAC1, CHD1, CHFR, CHGB, CHI3L2, CHORDC1, CHPF, CHPF2, CHTF8, CHURC1, CLBA1, CLGN, CLIP3, CLK1, CLK3, CMPK2, CMSS1, CMTM8, CNNM2, COL25A1, COL5A2, COL6A3, COL9A2, COLEC12, COPS2, COTL1, CPEB1, CPNE4, CREBRF, CRPPA, CRYBG3, CRYGS, CSGALNACT1, CSKMT, CTNNAL1, CTSS, CUBN, CWC27, CXCL11, CXCL12, CXCR3, CXXC4, CYP2R1, CYP4V2, CYRIA, CYTH4, CYTL1, DAAM2, DAPK1, DCAF4L1, DDN, DDX4, DDX47, DDX54, DENND6B, DEPDC4, DGKK, DHCR7, DIAPH2, DKK3, DLGAP3, DLX1, DMD, DMRT1, DNAAF19, DNAH6, DNAH7, DNAJB1, DNAJC2, DNTT, DOCK1, DOCK5, DOK3, DOK6, DPYSL3, DRC9, DSE, DUSP1, DUSP8, DYM, EDARADD, EGLN1, EHD3, EIF2A, EIF3E, EIF3F, EIF3H, EIF4A2, EIF4B, ELAC1, ELFN2, EML1, ENPP1, ENTREP3, EPB41L4A, EPHA1, EPHB2, EPHX2, ERGIC1, ERICH2, ERV3-1, ESRP1, ETFBKMT, EVI2A, F12, F13A1, FADS1, FAF1, FAH, FAM120AOS, FAM133A, FAM133B, FAM167A, FAM194C, FAM221A, FAM241A, FASN, FBN1, FBXW7, FDFT1, FEN1, FH, FKBP4, FLACC1, FLG, FLRT1, FMN1, FOXH1, FOXP3, FPGT, FRMPD1, FST, FSTL4, FXR1, FYB1, GAB2, GALC, GALNT6, GARIN1A, GATA3, GATAD2B, GBGT1, GBP1, GBP5, GDF9, GDI2, GGACT, GID4, GIMAP1, GIMAP2, GJB2, GLB1L, GLB1L2, GLCE, GMPS, GNAO1, GNB3, GON7, GPNMB, GPR65, GRAMD1A, GRIK5, GRM4, GTF2IRD1, GTF3C3, GXYLT2, H2BC5, HAL, HAUS4, HAVCR2, HDIP1, HEYL, HGD, HLA-DOB, HMGA1, HMGCR, HMGCS1, HOXB5, HOXB6, HOXD4, HOXD8, HPCAL4, HPF1, HPSE, HPX, HRH1, HS6ST2, HS6ST3, HSD11B2, HSD17B13, HSF1, HSP90AA1, HSP90AB1, HSPA1A, HSPA1B, HSPA6, HSPA8, HSPB1, HSPD1, HSPH1, HTR1D, HTR2B, HYDIN, IDH2, IFIT1, IFT70A, IGDCC4, IGLL1, IGSF11, IGSF3, IL17RA, IL17RE, IL18R1, IL20RB, IL31RA, IL32, IL7R, IMPDH2, INHBE, INKA2, INPP5D, INSIG1, IPO5, IPO7, IRF8, ISLR, ISYNA1, ITGA10, ITGA4, ITGA6, ITGB4, ITGB5, IYD, JDP2, JUN, JUP, KAT5, KCNA2, KCNC1, KCNG3, KCNH2, KCNK1, KCNK17, KCNMA1, KCNS3, KIAA1958, KIF13A, KIRREL1, KL, KLF10, KLHDC7B, KLHL29, KLHL4, KLKB1, KLRG1, KRCC1, KRT2, KRT73, KRT81, KRT86, LAIR1, LAMA3, LDHB, LDLR, LGALS14, LGALS9, LHFPL6, LIMA1, LIME1, LPAR2, LPAR4, LPCAT4, LRIG3, LRP2BP, LRRC2, LRRC28, LRRC63, LRRC66, LRRC70, LTA4H, LTB4R, LTB4R2, LYRM7, MACROD1, MAGEA4, MAL, MAP1LC3B, MAP2K5, MAP3K7CL, MAPK3, MARCHF1, MAST1, MATN4, MB21D2, MCEMP1, MDP1, ME2, MERTK, METAP1, MICAL2, MMP2, MMP8, MN1, MNMIP1, MOB3B, MOCS1, MORN1, MRPL45, MS4A2, MSMO1, MTA3, MTMR11, MTMR8, MTSS1, MTURN, MUC16, MVD, MXD1, MYC, MYH15, MYLIP, MYO10, MYO18A, MYO7B, MYOM2, MZT2A, MZT2B, N4BP3, NACA, NBPF3, NCOA5, NDUFC2, NEB, NEBL, NEDD9, NEFL, NEIL1, NELFA, NFKBIZ, NGF, NIBAN1, NKX2-2, NKX3-2, NLRP3, NME4, NMNAT1, NMT2, NOB1, NOG, NOP53, NOPCHAP1, NPFF, NPM1, NPM3, NPTX2, NPTXR, NR1D1, NR1D2, NRCAM, NRP1, NSMCE2, NUTM2A, NUTM2B, NXPH4, OGN, OLAH, OPHN1, ORAI3, OSCAR, P2RX1, P2RX5, PABPC1, PABPC3, PAG1, PAQR4, PARD3B, PARS2, PARVB, PAWR, PAXBP1, PCCB, PCDHB14, PCDHGA10, PCGF1, PCIF1, PDE11A, PDE4B, PDE4D, PDE6H, PDGFRL, PEMT, PEX11B, PFDN4, PFKFB4, PHACTR3, PHF21B, PHKG1, PHLDA3, PI16, PIGV, PIGW, PIK3C2B, PITPNM2, PLCH1, PLCL1, PLD6, PLEKHF1, PLPP4, PLXNA2, PLXNA4, PLXNC1, PNMA2, PNMA3, POLN, POLR1E, POPDC2, PPA1, PPARG, PPFIA4, PPP1R14C, PPP1R16A, PPP3CC, PRDM10, PRF1, PRG4, PRPH, PRR36, PRR5L, PRRX1, PRX, PSD2, PSKH1, PSMG2, PTCRA, PTGER3, PTPN13, PTPN2, PTPRU, PUS7, PYCR3, PYM1, QRICH2, RAB17, RAB20, RAB3A, RAB6D, RAB9B, RABGGTB, RABL2A, RABL2B, RAD9B, RAP1GAP, RASL11B, RBM25, RBM44, RBMX, RCBTB2, RETN, RETREG1, RFPL2, RFTN2, RFX3, RFX8, RGPD4, RGS16, RGS18, RGS3, RGS5, RHBDL3, RHEX, RILPL1, RIMBP2, RIMS3, RNF169, RNF43, RORA, RORB, RORC, RPL10A, RPL12, RPL13A, RPL14, RPL19, RPL22L1, RPL24, RPL3, RPL34, RPL4, RPL5, RPL7, RPL7A, RPS2, RPSA, RPSA2, RRM1, RSKR, RTL3, RWDD3, RYR2, RYR3, S1PR1, S1PR3, SACK1G, SACK1H, SCD, SCN3B, SEC24B, SERINC5, SERPINB8, SESN2, SFXN5, SINHCAF, SIRPG, SIT1, SKIDA1, SLA, SLAMF7, SLC16A13, SLC16A3, SLC1A4, SLC23A3, SLC24A1, SLC25A5, SLC26A2, SLC2A4RG, SLC30A6, SLC35F2, SLC35F3, SLC38A10, SLC38A11, SLC38A5, SLC4A7, SLC60A1, SLC6A6, SLC6A9, SLC7A11, SLC7A7, SLIT2, SLIT3, SLITRK6, SMAP1, SMPD1, SMPD3, SOX4, SPATA6L, SPINK1, SPNS2, SPON1, SPON2, SQLE, SRC, SREBF1, SREBF2, STAM, STAT4, STAT5A, STC1, STC2, STK17A, STS, STT3B, STYK1, SUCLG2, SUMO2, SUPT3H, SV2B, SYDE2, SYNE3, SYT13, SYT4, SYT5, TAF1D, TAFA2, TAS2R14, TBC1D1, TCEA3, TCERG1, TCHH, TCTA, TDRD3, TEAD2, TEAD4, TEC, TEF, TERT, TESK2, TEX14, TEX19, TFAP2C, TFAP4, TG, TGFBR3, THBS1, THSD1, THSD4, THY1, TINCR, TIPE2, TJP3, TK2, TKT, TLR6, TLR9, TMEM132E, TMEM151A, TMEM169, TMEM178B, TMEM200A, TMEM229B, TMEM253, TMEM273, TMEM65, TMEM79, TMEM97, TMIGD2, TMT1A, TMTC1, TNC, TNFSF4, TNS3, TOR4A, TOX, TPH1, TRAF3IP2, TRAP1, TREML2, TRIB3, TRPC3, TRPC5OS, TRPM6, TSC22D3, TSHR, TSPYL6, TTC23, TTLL6, TTPAL, TUBA4A, TXNL1, UCP3, UGT3A1, UNC5B, USP25, VAMP1, VARS1, VIM, VMAC, VPS9D1, VWF, WNK2, WNK3, WT1, YPEL2, YY2, ZBTB10, ZBTB38, ZBTB7B, ZC3H12C, ZC3H12D, ZC3H6, ZDBF2, ZEB1, ZFP3, ZFP36L2, ZNF19, ZNF219, ZNF277, ZNF37A, ZNF414, ZNF423, ZNF425, ZNF496, ZNF517, ZNF546, ZNF547, ZNF581, ZNF585B, ZNF587B, ZNF594, ZNF658, ZNF703, ZNF75A, ZNF75D, ZNF79, ZNF821, ZNF831, ZNF844, ZNF862, ZNF888, ZP3, ZSCAN31, ZUP1, ZYX

Column: ppat.1009919.s009.xlsx-5-Shared_events_in_Jurkat_iTax_and_iHBZ
Genes (352): ABCA4, ABCB1, ABRAXAS1, ACAT2, ACP3, ACSS2, ADA, ADAM23, ADAM33, ADAMTS15, ADGRG1, ADGRL3, AMOTL2, ANGPT1, ANKFN1, ANKRD12, ANKRD18A, ANKRD34C, ANXA1, APBA1, ARHGAP20, ARHGEF10, ARRDC4, ATF5, AVIL, BEST1, BRCA2, BTBD9, C12orf60, C9, CARD6, CCDC78, CCNG1, CCPG1, CCR1, CCR5, CD1D, CD226, CD37, CD48, CDHR1, CDKN1C, CEACAM21, CEBPB, CEBPE, CEBPG, CENPH, CENPV, CEP128, CFH, CHAC1, CHFR, CHGB, CHI3L2, CHPF, CMSS1, COL25A1, COL6A3, COL9A2, COLEC12, COTL1, CPEB1, CPNE4, CRPPA, CRYBG3, CRYGS, CSGALNACT1, CSKMT, CTSS, CYP2R1, CYRIA, CYTL1, DAAM2, DAPK1, DCAF4L1, DDN, DDX4, DHCR7, DKK3, DLGAP3, DLX1, DMD, DMRT1, DNAH7, DNAJB1, DNTT, DPYSL3, DUSP1, EIF3E, EIF3F, ELAC1, ELFN2, EML1, ENPP1, ENTREP3, EPB41L4A, EPHA1, EPHB2, EPHX2, ERGIC1, ERICH2, ESRP1, ETFBKMT, EVI2A, F13A1, FADS1, FAH, FAM120AOS, FAM133A, FAM194C, FASN, FDFT1, FH, FKBP4, FLACC1, FLG, FLRT1, FOXH1, FOXP3, FPGT, FST, FXR1, FYB1, GALC, GARIN1A, GATA3, GBGT1, GDI2, GGACT, GIMAP1, GJB2, GLB1L2, GLCE, GNAO1, GNB3, GPNMB, GPR65, GRAMD1A, GRIK5, GRM4, HAVCR2, HGD, HMGA1, HMGCR, HMGCS1, HOXB5, HOXB6, HOXD4, HOXD8, HPSE, HS6ST2, HS6ST3, HSD11B2, HSP90AA1, HSP90AB1, HSPA1A, HSPA1B, HSPA6, HSPA8, HSPH1, HTR1D, HYDIN, IDH2, IGLL1, IGSF11, IL17RA, IL17RE, IL18R1, IL20RB, IL31RA, IMPDH2, INSIG1, IRF8, ISYNA1, ITGA10, ITGA6, ITGB4, IYD, JDP2, JUP, KCNH2, KCNK17, KCNS3, KIAA1958, KL, KLHDC7B, KLHL29, KRT73, KRT81, KRT86, LAIR1, LDLR, LGALS14, LGALS9, LPAR2, LPAR4, LRP2BP, LRRC63, LRRC66, LTA4H, MACROD1, MAL, MAP1LC3B, MARCHF1, MB21D2, MCEMP1, ME2, MERTK, MICAL2, MMP2, MMP8, MOB3B, MOCS1, MS4A2, MSMO1, MTMR8, MTSS1, MVD, MYC, MYH15, MYLIP, MYO10, MYO7B, NEB, NEBL, NEFL, NGF, NIBAN1, NKX3-2, NLRP3, NME4, NMT2, NOG, NPFF, NPM3, NPTX2, NPTXR, NR1D1, NRCAM, NRP1, NXPH4, OPHN1, OSCAR, P2RX5, PABPC3, PARD3B, PDE11A, PDE4B, PDE4D, PDE6H, PI16, PLCH1, PLEKHF1, PLXNA4, PPA1, PPP1R14C, PPP1R16A, PRPH, PRR5L, PTCRA, PTPN13, PYM1, RAB17, RAB20, RAB3A, RAB6D, RAD9B, RBM44, RBMX, RCBTB2, RETN, RETREG1, RGS18, RHEX, RPL12, RPL22L1, RPL3, RPL7, RPL7A, RTL3, RYR2, RYR3, SCD, SCN3B, SESN2, SIRPG, SIT1, SKIDA1, SLC35F3, SLC6A6, SLIT2, SLIT3, SOX4, SPNS2, SPON1, SPON2, SQLE, SREBF1, SREBF2, STAM, STAT4, STAT5A, STC2, STYK1, SV2B, SYNE3, SYT13, SYT4, TCEA3, TCTA, TEAD2, TEC, TEF, TERT, TEX14, TEX19, THBS1, THSD1, TJP3, TKT, TLR6, TMEM253, TMEM273, TMEM79, TMEM97, TMIGD2, TRAF3IP2, TRAP1, TREML2, TRIB3, TRPC3, TRPC5OS, TRPM6, TSC22D3, TSHR, TUBA4A, UNC5B, VIM, VWF, WNK2, WNK3, ZBTB10, ZBTB38, ZBTB7B, ZC3H6, ZFP36L2, ZNF547, ZNF585B, ZNF703, ZNF821, ZNF831, ZNF844

Column: ppat.1009919.s009.xlsx-6-Shared_DEGs_between_ATLL_Jurkat_iTax_Jurkat_iHBZ_but_not_in_HTLV-1_carriers
Genes (20): ADAM33, BRCA2, CHGB, DNAJB1, ELAC1, FBN1, GLCE, HOXD8, KL, KRT73, KRT81, KRT86, LRRC66, PABPC3, PYM1, STAT4, STC2, TMIGD2, TRIB3, ZNF547

Column: ppat.1009919.s009.xlsx-7-Shared_DEGs_regulated_in_opposite_directions_between_Jurkat_iTax_and_Jurkat_iHBZ
Genes (11): C20orf204, CXXC4, DOCK5, FBN1, IL32, KCNMA1, MATN4, PARVB, PLPP4, SMPD3, TNFSF4

Column: ppat.1009919.s010.xlsx-1-ASEs_detected_in_Jurkat_iTax
Caption: The union of Tax-host and HBZ-host interactomes contains 258 and 160 interacting partners, respectively (**S3 Fig**)  Alternative splicing events (ASEs) data.Data sheet 1: ASEs detected in Jurkat iTax. Data sheet 2: ASEs detected in Jurkat iHBZ. Data sheet 3: Shared events Jurkat iTax, Jurkat iHBZ. Data sheet 4: GOrilla results AS genes in Jurkat iTax. Data sheet 5: GOrilla results AS genes in Jurkat iHBZ. Data sheet 6: Known cancer genes presenting AS in Jurkat iTax. Data sheet 7: Known cancer genes presenting AS in Jurkat iHBZ. Data sheet 8: Genes presenting DEGs and ASEs. Data sheet 9: ASEs detected in HTLV-1 carriers of the Japanese cohort. Data sheet 10: ASEs detected in ATLL of the Japanese cohort. Data sheet 11: Shared events Jurkat iTax, ATLL of the Japanese cohort. Data sheet 12: Shared events Jurkat iHBZ, ATLL of the Japanese cohort. Data sheet 13: Shared genes with ASEs between ATLL, Jurkat iTax, Jurkat iHBZ but not in HTLV-1 carriers of the Japanese cohort. Data sheet 14: ASEs detected in HTLV-1 carriers of the Afro-Caribbean cohort. Data sheet 15: ASEs detected in ATLL of the Afro-Caribbean cohort. Data sheet 16: Shared events Jurkat iTax, ATLL of the Afro-Caribbean cohort. Data sheet 17: Shared events Jurkat iHBZ, ATLL of the Afro-Caribbean cohort. Data sheet 18: Genes presenting ASEs in both cohorts. Data sheet 19: PPIs in the 26 and 50 shared genes.(XLSX)  Click here for additional data file
Genes (402): AARSD1, ABI1, ABI2, ACADVL, ACIN1, ACSL1, AEBP1, AGBL2, AKAP8L, AMMECR1L, ANAPC16, ANKHD1, ANKRD17, ANO9, ANP32B, ANXA6, AP1G2, AP4B1, APEH, ARIH2, ARPC4-TTLL3, ARPP21, ATP5MF-PTCD1, ATP5PB, ATP5PF, ATP6V0B, ATXN2L, AURKC, BAK1, BCHE, BCLAF1, BIRC3, BPNT1, BRD8, BRD9, BTBD10, BUD23, C18orf21, C2orf92, CANT1, CAPZA2, CARM1, CASP8, CCDC14, CCDC15, CCHCR1, CD164, CD1D, CD1E, CD47, CD79A, CDC25B, CDCA3, CDCA8, CDK10, CDK17, CENPE, CENPV, CEP57, CHCHD7, CHD1L, CHD8, CHEK2, CHI3L2, CHTOP, CIAO2B, CIRBP, CKLF, CKLF-CMTM1, CLIP4, CLK1, CLK2, CLK3, CLNS1A, CMSS1, CNOT2, COASY, COMMD3-BMI1, COPS5, COPS6, COX20, CPLANE1, CPNE1, CPSF1, CPT1B, CPXM1, CRBN, CTC1, DALRD3, DAP3, DCAF16, DCAF8, DDX42, DESI2, DGKA, DGLUCY, DHX34, DLG1, DMAP1, DNAJC4, DNAJC5, DNM1L, DOK2, DPH7, DPP7, ECHDC1, ECI2, EEF1D, EHMT2, EIF4A2, EIF6, ELK1, EMC8, EML2, ENO3, ENOSF1, ENTPD4, ENY2, EPB41L2, ERBIN, ETHE1, EXOC7, FAM193B, FASTK, FBH1, FGFR1OP2, FKBP5, FLNA, FLOT2, FMNL3, FNBP4, FOXM1, FOXN3, FRS2, GALNT2, GLG1, GMFG, GOLGA2, GOLGA4, GPAA1, GPBP1, GPR137, GRIPAP1, GTSF1, HDAC10, HDAC7, HDHD2, HERC4, HINFP, HIPK1, HIPK3, HIRA, HIRIP3, HMGCS1, HMGN3, HNRNPA1, HNRNPC, HNRNPD, HNRNPDL, HNRNPK, HNRNPL, HNRNPM, HPS1, HRAS, HSD17B4, HSPE1-MOB4, HSPH1, HTRA2, IDH3G, IFFO1, IKZF1, ILF2, IMPDH2, IP6K2, IPO4, ITGAE, IVNS1ABP, KAT2A, KCNAB2, KDM2B, KDM4A, KDM4C, KIAA1191, KIF23, KLC1, KRIT1, LARP1, LAS1L, LEF1, LETMD1, LPXN, LRIF1, LUC7L, LUC7L3, LZTFL1, MAP3K7, MAP4K2, MAPKAPK2, MAZ, MBD1, MCM3, MDM4, MELK, METTL17, METTL26, MIB2, MIF4GD, MITD1, MKI67, MMS19, MORN1, MRPL14, MRPL42, MRPL52, MRPS10, MRPS21, MSANTD3, MSMO1, MTA1, MTERF4, MTHFD1, MTMR1, MUTYH, MYO9B, MYSM1, MZB1, N4BP2L2, NAP1L1, NAP1L4, NAPA, NASP, NEIL3, NFATC4, NGLY1, NISCH, NPRL2, NSD1, NSMCE4A, NT5DC2, NUCB2, NUF2, NUMA1, NUP50, NUP54, OGT, ORMDL1, OTUB1, PCBP2, PCID2, PCNP, PCNX4, PDCD6, PDS5A, PET100, PEX5, PFDN1, PFDN5, PHYKPL, PIH1D1, PIP5K1A, PNKP, POFUT2, POLA2, POLG, POLG2, POLR1D, PPHLN1, PPM1M, PPP1R35, PPP2R5C, PRC1, PRDM8, PRMT1, PRPF38B, PRPF39, PRRC2A, PRRC2C, PRUNE1, PSMA4, PTGES3, PTK2B, PTPN22, PTPRC, QTRT1, RAB1A, RAB5IF, RAB6A, RACK1, RAD17, RAD23A, RAD51AP1, RASAL3, RASGRP2, RBIS, RBM23, RCOR3, RFXANK, RGL2, RHOT2, RHPN1, RNF123, RNF216, RNF31, RPAIN, RPGR, RPL17, RPL27A, RPLP0, RPS18, RPS6KB2, RRM2, RTKN2, RUBCNL, RWDD3, SAFB2, SAP30BP, SARS2, SAT1, SDCCAG8, SEPTIN1, SETD2, SFI1, SGSM3, SHARPIN, SHMT1, SIN3B, SKA2, SLC38A1, SMG1, SNRPA1, SNX17, SOCS7, SPAG5, SPECC1L, SPTAN1, SREK1, SRRM2, STX16, STX4, STXBP2, SUGP2, SURF2, SYTL3, TACC1, TAF8, TARBP1, TASOR, TBC1D17, TCERG1, TCF19, TCF25, TENT2, TFDP2, THYN1, TMEM106C, TMEM120A, TMEM126B, TMEM18, TMEM219, TMEM230, TMPO, TNFAIP3, TNKS2, TPM2, TPR, TRIP12, TRNAU1AP, TRPT1, TSC22D1, TSLIG1, TSPAN14, TYK2, U2AF1L4, UBE2D2, UBE2K, UBE2M, UBE4A, UBR5, ULK3, UNC13D, UQCC6, USP16, USP20, VAPA, VARS1, VPS13C, VPS28, VRK3, WARS1, WBP1, WDR6, WRAP73, WSB1, WTAP, YWHAZ, ZC3H13, ZCCHC17, ZMIZ2, ZNF195, ZNF207, ZNF714, ZNF791
